Paper: PMC5161526
Source: Rummagene, which extracts columns of genes from supplementary tables. Genes are given as human symbols even where the study used another organism, and not in the table's order.

Column: fasebj201600296RRR.nxml--Gene_symbol
Caption: was evaluated, with some biochemical or molecular properties relating to proposed mechanisms for aging (**Table 1**)  Selected age classifier genes and their known biologic functionsRUNX1PHF19ICAM5SLC38A10SIRT5HIST1H3ECALRNPEPL1CARM1LMNASHISA4AIMP2TGFBR3CD36MBNL1SKAP2CFLARPCDH9RBMS3ALDH6A1
Genes (20): AIMP2, ALDH6A1, CALR, CARM1, CD36, CFLAR, H3C6, ICAM5, LMNA, MBNL1, NPEPL1, PCDH9, PHF19, RBMS3, RUNX1, SHISA4, SIRT5, SKAP2, SLC38A10, TGFBR3
